Paper: PMC9359749
Source: Rummagene, which extracts columns of genes from supplementary tables. Genes are given as human symbols even where the study used another organism, and not in the table's order.

Column: can-21-3038_table_s5_suppst5.xls-Sheet1-Unnamed_1
Caption: Click here for additional data file
Genes (76): POLRMT JAK1 AP1G1 MPHOSPH10 UTP14A PFKL CAMK2D SACM1L LAS1L NUP98 NOC3L SMARCC1 SRP72 RPF2 ZFR TRIM25 CCT2 RCN2 PDLIM7 SNRNP40 HELLS SEC11A EPS8 SUPT16H SF3A1 ELP1 PFKM DYNC1H1 LSM14A SNW1 ESF1 SCYL1 ABCE1 HNRNPLL SLC16A7 RBM47 EXOSC9 SSRP1 KIF23 POLR1E NIP7 TNFAIP2 XRN2 PDCD6IP AIMP2 IMPDH2 RAB34 SDCBP ITCH TRIM56 NCBP1 TFB2M NCLN PAK1IP1 RECQL SART3 CPSF2 ICAM1 DDX31 AP3D1 BAG2 CCT8 GFPT1 PLD1 IMP3 PLRG1 KPNA1 TBL3 DST MAP4K4 TOM1 NOC4L DCTN4 CYFIP1 DDX47 PLK1

Column: can-21-3038_table_s4_suppst4.xls-Sheet1-Supplementary_Table_S4_ChIP-seq_analysis_of_the_H3K27ac_between_siNC_and_siDHX37_in_Huh_7_cells
Caption: Click here for additional data file
Genes (23): POPDC1 CCND1 EVA1A FLRT2 PLPP3 NXPH2 LAMB4 UGT2B4 GRIK2 CEACAM16 SLC26A5 AGXT2 SLC30A10 KCNH7 MMP16 SCN7A HTR1B SPOPL PKDCC SCN3A LIFR PHLDA1 PIM1

Column: can-21-3038_table_s4_suppst4.xls-Sheet1-Unnamed_1
Caption: Click here for additional data file
Genes (17): CDK14 GLS CFTR RARB TRIM71 SDC4 NR2F2 DUSP6 AK4 SH3PXD2A MGLL AGFG1 TAT KISS1R RHOH KCNJ3 SLC2A2

Column: can-21-3038_table_s4_suppst4.xls-Sheet1-Unnamed_2
Caption: Click here for additional data file
Genes (5): ME1 ZNF385B CENPE B3GALT2 TRIB3

Column: can-21-3038_table_s2_suppst2.xls-Sheet1-Supplementary_Table_S2_RNA_helicase_family
Caption: Click here for additional data file
Genes (73): DDX3Y DHX16 DDX25 DHX15 BRIP1 DHX29 DHX9 DDX27 SETX ASCC3 DDX53 EIF4A1 DDX41 TDRD12 DHX57 DDX10 DDX6 DDX51 DDX11 SNRNP200 DHX58 DDX31 DDX5 DDX1 DDX47 DDX50 DHX8 DICER1 IGHMBP2 DDX54 DDX46 DDX55 IFIH1 DDX19B DDX39A DDX49 AQR DDX21 FANCM MTREX DHX30 DHX34 DDX20 UPF1 DHX35 MOV10 DHX37 EIF4A3 DDX19A SUPV3L1 RIGI MOV10L1 DDX24 SKIC2 DDX56 DHX32 DDX28 DDX60 DHX40 DHX36 DDX23 DDX52 DDX42 DHX33 DDX43 DDX59 DDX3X DHX38 DDX60L DDX17 DDX4 EIF4A2 DDX18
